Paper: PMC11344364
Source: Rummagene, which extracts columns of genes from supplementary tables. Genes are given as human symbols even where the study used another organism, and not in the table's order.

Column: 10020_2024_Article_899.nxml-Table_1-Respiratory_complexes
Genes (8): MT-ATP8, MT-CO2, MT-CO3, MT-ND2, MT-ND3, MT-ND4, MT-ND5, MT-ND6
